Paper: PMC3401099
Gene lists read by software from the paper's tables and supplementary files (Rummagene). Names were converted to human gene symbols, whatever the organism studied; row order is not kept.

Column: pone.0041528.s021.xls-Table_S17_MX6-CXX
Caption: 4C, five others in the Figure S2 and Tables S12, S13, S14, S15, S16, **S17**  Characteristics of validated regions (M/X category). (XLS)  Click here for additional data file
Genes (5): CGA, UGT8, TSHZ1, PCYT1A, CAT
